Paper: PMC7285955
Gene lists read by software from the paper's tables and supplementary files (Rummagene). Names were converted to human gene symbols, whatever the organism studied; row order is not kept.

Column: medscimonit-26-e923624.nxml--Name
Caption: 40 common target genes, namely Artemisia annua potential anti-NSCLC targets obtained as shown in **Table 2**  The potential anti-non-small cell lung cancer target of artemisia annuaAKT1MYCVEGFACCND1JUNMAPK1EGFRESR1BCL2L1ERBB2HIF1ACDKN1AMCL1MDM2CASP8PPARGSTAT1PARP1IL10RB1KDRGSK3BRAF1CHEK1METNFKBIACHEK2IGF2BCL2RUNX2IKBKBBAXERBB3TOP1NFE2L2TP63COL1A1RXRANCOA2INSR
Genes (40): BCL2L1 TOP1 VEGFA NFKBIA EGFR AKT1 NFE2L2 CDKN1A MCL1 RUNX2 MAPK1 JUN INSR KDR RAF1 IKBKB MYC NCOA2 IL10 TP63 CHEK2 IGF2 CCND1 PARP1 CHEK1 MDM2 CASP8 ESR1 BCL2 GSK3B ERBB3 PPARG RXRA RB1 MET STAT1 ERBB2 COL1A1 HIF1A BAX
